Paper: PMC9938154
Source: Rummagene, which extracts columns of genes from supplementary tables. Genes are given as human symbols even where the study used another organism, and not in the table's order.

Column: 41416_2022_2064_MOESM2_ESM.xlsx-Sheet1-Unnamed_6
Caption: nine MPT patients in our biorepository and performed exome and transcriptome sequencing (Supplementary Table S**1**)  Supplementary Data 1
Genes (28): CNOT3, APC, BCORL1, PIK3CA, MUC4, RPL22, ETV6, RBM15, RABEP1, ZCCHC8, ABL1, BAZ1A, EGFR, KMT2D, MED12, MAML2, ZFHX3, USP8, SETD2, ERBB3, PIK3R1, BCLAF1, PDGFRB, AKAP9, BCOR, ATR, FAT1, TP53

Column: 41416_2022_2064_MOESM3_ESM.xlsx-Sheet1-Unnamed_1
Caption: expression data suggested that MPT can be classified into two distinct molecular subtypes (Fig. **2**)  Supplementary Data 2
Genes (1356): ALB, TMEM184A, FAM110C, ANKRD30A, PPA1, CTSH, TFCP2L1, ST3GAL2, CDH24, SCUBE3, CCL28, TPM1, DENND2D, PTGR2, TBC1D8, CARM1, RBFOX2, ARHGAP36, MFGE8, ELMO3, ITGA3, ENOX1, MGAT5B, ABCA6, COL13A1, CELSR1, GABRD, SLC13A2, ST6GALNAC2, CD55, OPRL1, SLC35A3, DAPP1, COXFA4L3, PCSK4, TIFA, FUT2, CST6, KLHDC7B, CES3, EBF1, NECTIN4, SLC25A35, PLEKHA7, MYB, COL6A1, ISG20, PYCARD, SCML2, HOXA11, TJP3, KCNN4, PGCKA1, SH3BGR, ATP1A1, TP73, HACD1, C4B, RDH10, MS4A1, SLC27A6, PERP, CMTM8, ZNF423, SLPI, GAPT, AOAH, SMO, DBN1, HOXA10, CXCL6, S100A14, PLCH2, NKAIN4, KIF7, ABCA7, KRT17, DIPK1B, FRZB, SLC27A5, PSTPIP2, ZBTB42, MSX2, TGM2, RHOV, P4HA1, PSCA, PLEK2, SMTN, GPR173, PTHLH, AURKC, CAB39L, KYNU, NTRK2, CNTNAP1, PDZD4, MGST1, ALCAM, EFHD1, RCOR2, ARHGAP40, NBEAL2, BMP1, ELL2, OLFML2A, SERPINA11, APOBR, CD82, COMT, PLLP, SLC6A8, SYK, CDS1, VAX2, DTNB, POPDC1, COL1A1, TP53AIP1, PID1, ENPP4, SMIM22, HSH2D, SEPTIN6, BARX2, ERAP1, CALML3, EPS8L2, EVPL, ENPP3, FAM171A2, PLPP6, TTYH1, NUMBL, MAPK13, FLNB, TNFRSF17, SCGB2A1, TTC36, MFSD6, PYGO1, CLDN4, B3GNT3, GRHL2, FMNL3, NTN4, DSP, ADH1C, HGD, GCNT2, CLDN3, KCNC3, MEX3B, WNT4, SWSAP1, S1PR5, CEP19, CEACAM6, EN2, SIGIRR, SACK1E, TMEM238, PKDCC, KLK10, C2orf72, RETREG1, CCL21, PXDC1, HLA-DRB1, C10orf143, ZNF503, MAML1, NPM2, C16orf89, SDC4, SLC44A3, KCNJ5, SLC9A5, DCD, ARHGAP31, AZGP1, MBLAC2, FZD6, ESR1, HMGA1, C5AR2, SERP2, SPOCD1, ELF3, DMKN, HNMT, TCN1, KRT16, IRX4, GGT6, UBASH3B, HDHD3, OSBPL1A, MARVELD2, RAB25, MYEOV, CHMP4C, SACK1G, ITGA8, DEFB1, TMEM125, AKAP1, CLDN23, TMSB15B, KCTD12, SYT6, DENND1C, GRAMD2B, NHSL3, SH3RF3, FAM3D, EPN3, FABP4, NIPAL2, SLC7A8, ESRP1, RSPH1, ZNF454, PNPO, SCUBE2, GALNT3, RBBP8, EPCAM, UCP2, SIPA1L2, C1orf216, STXBP2, TTC22, BABAM2, ITGA2B, CA2, PLOD3, LAD1, SHC1, CXCL3, CENPO, LNX1, MAMSTR, STAC, PROCA1, MYCL, DUSP7, ARHGEF5, LCN2, GBP2, CYB5R2, HOXB7, MYL9, CCZ1B, KIF26A, TNFRSF25, COL21A1, SAA4, NID2, EGF, PLEKHG4, COL5A1, CDIN1, TBX2, OXER1, PRSS35, ANXA3, PDE9A, SCGB2A2, BIK, PRPH, RBM47, CBX8, PRSS22, SMPDL3B, LY6D, PKP3, DHRS7C, TFF3, ERMP1, HLA-DMA, MATCAP1, S100A1, YJEFN3, PLCG1, ITM2C, SGK1, CRLF1, RTL5, SYTL3, MIB2, GABRP, MOCOS, MICAL1, LAMA3, C3orf70, DDR1, MTHFD2L, PCED1B, BAIAP2L1, FXYD3, RHOD, TMEM102, IRX5, AADAT, PLSCR3, ADGRD2, DYSF, CLCA4, EPHA3, SLC28A3, ZNF697, TIGD2, CYP26A1, FAT2, TRAPPC6A, THEM5, AIG1, SPINT2, SERPINI1, KCTD14, STEAP3, ERFL, HTATIP2, XXYLT1, SERPINB1, PLEKHA8, TTC9, THSD4, SLC35E4, BBOX1, KCNG1, RHOH, MAL2, C1orf116, DMPK, FABP7, PTGER3, GREB1, TMEM92, TBXAS1, DGAT2, C4A, LEF1, GRB7, EN1, MARVELD3, AGR2, TENT5C, GRIN2D, STYK1, MDGA1, TMPRSS13, KRT19, HOXB5, KIF16B, TRIM14, MAPT, CPXM2, OCLN, TMC4, NKX2-5, NXNL2, CFC1, ESM1, MAP3K5, PARD6B, PLEKHN1, FXYD6, RGN, PGR, RET, ADD2, AMIGO2, LOXL1, CYB5A, LCN12, CUBN, ATP9A, SLC11A2, MORN3, HAS3, C6orf141, STEAP4, KRT8, PTPRF, TMEM123, SLC26A3, VIPR1, SCARA5, ATP6V0A4, TOM1L1, TM4SF1, ABCA3, CDC42BPG, CHRNA1, ZNF184, XPNPEP2, AP1M2, TNFRSF10A, CD38, ZDHHC23, COL11A2, TAC3, NINJ1, ESPN, PRSS16, DERL3, SERPINB5, CDH1, NDRG2, TSTD1, FUT6, LAMC1, PIEZO2, MISP, NUPR2, AREG, COL5A3, ARHGEF38, PPM1J, KRT5, CITED2, RNF43, TMEM139, RBKS, TMCO6, PPP1R1A, LTF, WWC1, OASL, TOB1, APOL1, GSTO2, CLDN11, PCDHB4, SOX9, ASB9, EVA1C, LRFN5, GLIPR1, REEP5, UPK3A, GSTA1, KRT15, SHMT1, TCAF2, SYNGR2, SSC5D, SNX22, FAAH2, SGCD, SUSD3, LY6H, FLT3, MPZL2, VTCN1, ENDOD1, PRKAG2, FOLR1, GALNT6, SMYD1, HMGCS2, SLC16A3, FOXI1, GALNT7, OXTR, GRIN2A, GPR160, CDCP1, NAAA, SST, BSPRY, SLC39A6, TESC, ID4, SSTR2, SYCE3, HOXB6, ADAMTS4, STAP2, MAP1A, PLEKHG6, DBNDD1, STEAP1B, IGFBP3, SLAMF7, AQP3, JAM3, SH3BGRL3, PLAT, KRT23, INTS15, TESMIN, EBI3, PTPRS, PPP1R9B, RIMS4, APOL3, TNNI2, NLRP2, ST14, PIP, PLEKHG2, GJC3, ABCB6, NICN1, FMO2, RAB38, DDAH1, POU2AF1, ATXN7L2, KLK6, PARD6A, TTYH2, SH3RF2, LRG1, SORL1, DPF1, CHPT1, TFF1, FNDC5, VWA2, FANCE, BEX5, CAMSAP3, ANKEF1, NCALD, TNFSF13, C1orf210, EFNB1, RASSF6, CITED4, DLX5, CARD14, DCLK2, MYO6, MPP7, CELSR2, PTPN22, KLK2, CCDC69, ALOX15B, PGBD5, XBP1, TNF, MDFI, VARS2, DLG4, VSTM2L, ANKRD13B, SPATA24, TACSTD2, ARFGEF3, TENT5B, TCAP, CLPSL1, MUCL1, CIC, GRAMD2A, SLFN13, DMD, PTPN6, RIPK4, PCP2, SEMA4B, TMEM38A, IL36R, ECRG4, ATP2C2, FZD8, NMNAT3, RARRES1, UBD, CSPG4, NETO1, TLR5, CREG1, TMT1A, FDCSP, LGI2, PGAP1, GJB5, FOXG1, CYP1B1, DPY19L2, CKMT1A, CHDH, GNA14, THRSP, MPZL3, BEGAIN, IGSF6, ADRA1D, BICDL1, FAM110B, ZNF316, CNN1, DNMT3A, FGF1, PIK3C2G, TLX1, PIERCE2, SHROOM3, ALDOC, LSR, CMKLR1, KRT7, STARD10, RDH13, CYP24A1, KIF13B, NOSTRIN, SH2D3A, SCARF2, MXI1, PTN, IL11RA, TF, DNALI1, CDH23, SERPINA3, DRAM1, CRISP3, GOLGA7B, SLC5A1, ADCY1, TDRD5, LMTK1, GARIN5A, TAF4B, SH3GLB2, NCAM1, PLPP2, CX3CL1, CAPG, FAM110A, CASP1, CORO2A, BHMT2, TSPAN1, TNS4, SAA1, MTSS2, P3H1, COL12A1, KCNJ11, RFLNB, TTC12, HERC6, GPC4, ZNF853, NCMAP, CXADR, LMX1B, GPR143, PRRT2, DLX3, LAMB1, TMEM132E, CRB3, KCNJ12, COBL, MMP7, SLC34A2, ITGB4, OVOL2, SSX3, ECHDC2, TWIST1, ACTA2, KLK5, HPX, C2orf15, DACT3, EHF, TYRO3, ZFHX3, DDO, TPD52L1, OCIAD2, LRRC4B, CDC50B, MAP7, TMEM220, TAPBPL, EMILIN1, TMEM158, BNIPL, MAP1B, ZDHHC12, EPB41L4B, RCAN1, KLRG2, ERP27, SIDT1, MRNIP, COXFA4L2, NBPF1, KIT, DTNA, FBXL7, OLFM4, SEC11C, RRBP1, SERPINA1, TOMM20, VWA5A, SMKR1, LYPD3, VAV3, CRYBG1, SHC4, CA3, CHPF, ARFGAP1, GABRR1, RUBCNL, QTMAN, MT1G, IL33, PLEKHB1, MAOA, NEURL3, SERPINF2, HOXB13, TMEM62, SKAP1, ST8SIA6, PLEKHG5, C19orf73, SERTAD4, DOCK8, CD164L2, CXCL13, TMEM164, TBC1D2, SERPINH1, IGFALS, PEX7, DOP1B, BST2, ZBTB7B, PRODH, ALOX5AP, ABCC8, SLC49A3, BATF, THEM6, PDE6B, SEMA4A, PRRG4, KHDRBS3, KCNK5, DIXDC1, DOCK5, GAS2L3, ARHGAP10, C6orf132, NXPH4, CAVIN4, RHBDL1, UGCG, NCEH1, CEND1, SYT15, MIA, FHL2, JSRP1, IRX3, RASL12, RNLS, CBLN2, MYCN, CYP4F22, CSRP1, TAGLN, BICDL2, SYNM, COL17A1, MILR1, PDLIM5, VIPR2, MZB1, DHCR7, AGR3, AK5, EZR, FAM241B, ICA1L, MELTF, FAM220A, LLGL2, ZNF750, TREX2, ZBP1, MRAP2, B3GALT5, PTGES, FLNC, SYT8, RINL, PLA2G2A, KRTCAP3, PGAP4, NYAP1, MEOX2, PLEKHH1, TRERF1, KCTD15, DSC2, BIRC3, KCNAB3, CCN6, MUC1, CCDC125, ALDH4A1, PLEKHS1, KIF12, MT1A, CBX2, DCDC2, CLU, TMEM100, AQP5, CYP26B1, LDHD, CRACR2A, PSD4, TM7SF2, RBP5, RPS6KL1, CLMN, SDS, TRPM4, GGT1, STAC2, CHI3L2, SORBS2, WSCD1, PHLPP1, GJB1, ADAM33, ROBO1, DTWD2, S100B, BLNK, MST1R, TDRKH, TTC39A, LGR4, RHOBTB2, PI16, HGFAC, NEBL, DNAJC15, C2CD4D, LGR6, AIF1L, MRC2, RPS6KA5, NPIPA1, PRKCE, ANKRD22, CD19, CBLC, BATF2, UGT2B15, KLK3, KDF1, PCOLCE, MAPK7, LRRC26, FHIT, CHADL, PIK3IP1, SQOR, SRPX, HLA-DRB5, INSYN1, CIMAP1B, RASL10A, C3, SFXN2, TPD52, ASIC3, CLIC6, PLXNA1, SULT2B1, TMPRSS11E, RCOR1, LAMC2, LY75, CTXND1, IQANK1, NAV1, ADRA2C, ELF5, RBBP8NL, RCSD1, CSTA, ROPN1B, SEMA4D, PITX2, ADAM28, SLC44A4, HLA-DQB1, MAOB, TREM2, PLAAT1, PCBD2, SEMA5B, MAP3K8, CD79B, GRAMD1C, ETV6, NLGN2, ALDH7A1, HECW2, HAUS7, SULT1A1, CMTM7, PROM1, APLN, CRACR2B, CAPN11, FMO3, PLAAT4, NCCRP1, TSPAN5, SPINT1, LAMB3, UBTD2, TRIM29, DHCR24, RTP4, VWCE, PDLIM3, RAB11FIP1, FBXO24, GNA15, KCNIP3, GATA3, DEGS2, SCNN1G, IPO5, CD22, MISP3, NNAT, ACADSB, KLHDC9, PLB1, BHLHA15, EPHA1, SLC51B, ACP5, ZNF552, TMC5, BEND5, MAP7D1, SELP, GPR162, GPAT3, LARGE2, PHF21B, IGF2BP1, RHPN2, NTF4, ITPKB, ZC3H12A, NKD1, PRR15L, PINLYP, POU2AF3, KCNMB1, P2RY6, SRRM3, CIITA, VGLL1, KRT81, HOXA13, C19orf33, HOXB9, TMEM86A, SORT1, ESRP2, GLRX, PROSER2, SNORC, AHDC1, SEPTIN5, SYNGAP1, ATL2, SCNN1B, ASGR1, SCIMP, RPS6KA1, KRT14, CPE, PTCH2, ILDR1, ICA1, RAC2, ZNF33A, NIBAN1, RIC3, VCX, EIF4EBP3, PNMT, HDAC7, NOXA1, TAT, MATN2, SP9, RAB3D, IRF6, MAD1L1, METRNL, ST6GAL1, KRT6B, SFN, EPHB6, OPN3, ME3, TNFRSF11A, TNFSF10, SPINK8, LRATD2, BAMBI, LGALS7B, OBP2B, ACTG2, SLCO2A1, KLK8, INKA1, SCG5, PIF1, MGP, PMEL, SIX2, SEMA3C, BGN, PHKA1, ROPN1, GAD1, SIAE, ADAM22, CXCL17, FAM43A, STOX1, SYNE4, CEP15, RNF183, ADGRG1, ANTXR1, INPP5J, CDC25B, GDF11, HOOK1, RAB11FIP4, C20orf204, NPTXR, TYMP, ABHD14B, LINGO1, SACK1H, RAP2B, ACSL5, NIPAL3, ODC1, CACNB1, MICU3, TC2N, BCAR1, DEPTOR, RNF216, HPN, HEPACAM2, ZNF165, KLHL26, NPTX2, PIGR, TMEM229B, PLEKHF2, TMEM156, TMPRSS3, EPS8L1, ASIP, ENPP5, NEURL2, PTPRN2, LRRC61, F2RL1, NRCAM, CNKSR1, PTK6, FRS3, GADD45A, ANGPTL6, TLR3, TMPRSS2, FAM3B, ELAPOR1, TMEM45B, ELOVL4, ALOX5, ACSM1, PPL, CTNND2, GSTM5, PADI2, SACK1F, PLXNA3, SPATA13, CBX6, UNC5B, ZNF296, STX19, HEY1, LRP2, PLPPR4, FA2H, PRLR, KRT80, LRP4, CCDC102B, SYNPO2, NKX2-2, CFI, FBXL22, AARD, DKKL1, OPTN, ATP1B1, ERBB3, PPP1R18, ARHGEF37, IL17B, SAMD14, FBXO2, CGN, RNF144B, CAPN8, WFDC2, SLC2A9, AMY2B, CES1, BACH2, PJA1, CD79A, PCDHB3, NFKBIZ, PROM2, KRT18, GOLT1A, PPP1R13L, DIO2, CASZ1, SDSL, SGK3, KAZALD1, NUP210, SLC12A8, HS3ST1, PALD1, PRSS8, PHGR1, SMIM14, GPD1L, SDR42E1, SREBF1, DACT1, SPDEF, CCDC170, CXCL1, IRAG1, CCDC9B, PRRG2, RORC, FSCN1, NFATC4, COL6A2, ALDH1A1, TP63, COL1A2, ZNF33B, GRIP1, CYB561, RASSF7, NHERF1, GJC1, RADIL, C9orf152, VAMP8, PKP1, TENT5A, TNIK, SAA2, CFB, ITGA2, ATP13A4, TINAGL1, C1orf115, CFAP68, PCDH7, DCPH1, CD27, TNRC18, TTYH3, PDZK1IP1, PDCD4, CES4A, HOXB8, DAPL1, GFOD1, CLDN7, BDH1, ALDH3B2, CD59, MACIR, SOX10, AGA, MX1, MYH14, COL24A1, TOP6BL, PEX11G, SCNN1A, FHDC1, MB, RNF144A, ATP13A5, CXCL2, SOX11, PRAC2, CPNE7, CA8, KBTBD3, TMEM61, GRHL1, MYBPC1, JCHAIN, FCHO1, FOXA1, SIMC1, GASK1A, FBXO32, STC2, NOTCH1, NAV2, MKRN2OS, HS3ST4, PATJ, FOXF2, COLEC12, SLC38A1, RERGL, PHACTR3, FTCD, P2RY2, FYN, MREG, ARHGEF16, SMPDL3A, WNT5A, PLAC8, MPP2, KCNQ4, NEDD4L, CISH, ATP2A3, VASN, RASAL1, ZNF354C, HOMER3, ITGB6, SP6, HID1, CLDN8, KCNK6, GNG8, TNFSF11, BCL9, TBX5, RAB17, NAALADL2, GPR153, SMAD3, CORO2B, KLHL13, GNAI1, NEXN, ACP3, ULBP2, RAB26, PLIN5, ANO1, SLC16A5, GLS2, ATAD3C, TMEM54, ZSCAN16, DSG2, FBP1, ELFN1, SLC52A3, PLCL1, C3orf80, TMEM71, CLCA2, ARHGAP24, PLD4, CREB3L4, FGFR1, CLDN15, MYOZ1, MYO5B, CEACAM1, KCNN1, GRPR, MAP3K1, SERPINA5, KCND1, HROB, LIPH, HLX, SLC16A4, PLAAT3, LRBA, DAG1, MYH11, ARHGEF35, POLR3G, SEPTIN9, DAAM2, CX3CR1, SALL1, ANO9, PXDN, FMO5, HSD17B8, STAT5A, HEBP2, NYNRIN, DUSP4, CD180, B3GNT5, AHRR, SLC29A4, TBC1D9, SIGLEC10, RGL3, UNC93B1, REEP6, TFAP2C, BEX2

Column: 41416_2022_2064_MOESM3_ESM.xlsx-Sheet1-Unnamed_2
Caption: expression data suggested that MPT can be classified into two distinct molecular subtypes (Fig. **2**)  Supplementary Data 2
Genes (1364): NUP210, IRX4, INTS15, PDE6B, NYAP1, DIPK1B, KLK8, EN1, PLAAT4, HPN, UGCG, GLS2, ANO9, CD79A, MORN3, SSTR2, TAGLN, KRT8, ESR1, KLK5, IL36R, FMO5, ARHGAP36, CXCL6, TNIK, B3GNT5, NOXA1, TBX5, C1orf210, HROB, ARFGEF3, MXI1, SLC2A9, COL21A1, KBTBD3, NLRP2, CRLF1, SCGB2A1, HEBP2, SACK1G, SYT8, SAA4, MAP3K8, PIGR, CTSH, PTPRF, ARHGEF37, PLCH2, NDRG2, MYOZ1, ST3GAL2, SP9, CAMSAP3, RAB25, ELOVL4, GAS2L3, PTGES, SCNN1B, OSBPL1A, AIG1, MRC2, TMEM61, TSPAN5, PTHLH, TBXAS1, MREG, BDH1, CD55, PCP2, DIXDC1, LRATD2, MYCL, DSP, DOCK8, PLXNA1, ANTXR1, CHPF, HLX, MICU3, LINGO1, PRKCE, SH2D3A, MIA, UGT2B15, RCOR1, NICN1, PPP1R9B, RNF216, CD27, NUDT18, SLC9A5, HERC6, NPTX2, RAB3D, MYH11, CA3, TBX2, PPL, TRPM4, PRRT2, IL17B, COL1A1, TAT, DNAJC15, ANKRD13B, KCNAB3, MMP7, IL11RA, ITGB6, LRRC4B, KYNU, SYCE3, PID1, BIK, TTYH2, ARFGAP1, FAM110C, THEM5, ADRA2C, CNKSR1, PARD6B, SIMC1, CEND1, DEPTOR, ABHD14B, FXYD3, PPA1, TACSTD2, TBC1D8, FOXI1, PLEKHN1, FAAH2, S100B, FZD6, TMPRSS11E, GREB1, SCML2, JSRP1, TFAP2C, ZBP1, TYRO3, GLRX, ALDH4A1, ABCA6, MAOB, HSD17B8, TNFSF13, HOXA13, TMEM123, SLC16A3, KCNN4, RAB26, FBXL7, SLC38A1, KCNN1, PLPP2, TTYH1, VAMP8, MAPK13, SACK1H, TMC5, ADAM22, CCDC102B, CLDN11, PLAC8, SIX2, TMC4, TPM1, TMEM156, LEF1, SP6, SLC5A1, MACIR, CLCA2, MAP7, SLC25A35, P2RY2, FGFR1, KCND1, SCGB2A2, LY6D, MAP7D1, C2CD4D, CLPSL1, BST2, SERP2, DTWD2, ATP2A3, ECHDC2, ITPKB, TAPBPL, CASZ1, CYB5R2, DHRS7C, ESPN, RBM47, FAM43A, LGR4, FGF1, CAPN11, FXYD6, SERPINA1, FAM110A, KLRG2, MOCOS, PROSER2, RCSD1, ZDHHC23, APOL3, SLCO2A1, MKRN2OS, PCDHB4, VGLL1, STXBP2, PCBD2, TINAGL1, RPS6KA1, ICA1, MISP, WSCD1, CARD14, CDCP1, CLDN3, TMEM238, SREBF1, EPHA3, TMEM102, GOLT1A, CD59, TRAPPC6A, STX19, AADAT, ELL2, ELFN1, AQP5, CBX6, NRCAM, BCL9, GAPT, REEP6, BABAM2, CA2, SPATA32, ATL2, TOMM20, PHACTR3, SERPINA11, SORBS2, SYNE4, KIT, NTF4, OCIAD2, FABP7, BATF2, SULT2B1, CFAP68, CACNB1, SDC4, FAM171A2, SRPX, SH3BGR, SIGLEC10, ZDHHC12, S100A14, AGA, PRSS50, NYNRIN, SMYD1, PRSS16, KRT16, CRISP3, MTHFD2L, TFF3, CDH23, NNAT, ZNF454, PDCD4, HS3ST1, SMPDL3B, KIF16B, RNF144A, OBP2B, EHF, MILR1, AREG, PSTPIP2, TMCO6, NKX2-5, CXCL3, NBPF1, ARHGEF5, PGR, ANXA3, RCOR2, PGAP1, SCNN1A, C10orf143, CMTM7, TP53AIP1, LARGE2, PHF21B, EIF4EBP3, SCUBE2, SALL1, ADGRD2, ENDOD1, MYH14, ALDH3B2, SLC27A6, SLC35E4, EN2, DNMT3A, MARVELD2, ACTA2, HGFAC, BCAR1, B3GNT3, GASK1A, CEP19, PTGER3, LAMA3, ASIP, MARVELD3, TMSB15B, HOXB5, IQANK1, KCTD12, MZB1, FBP1, PCOLCE, EPHA1, TDRD5, WWC1, PLEKHG5, DBNDD1, C6orf141, PRKAG2, INKA1, BICDL1, S100A1, MT-ND5, VARS2, CNTNAP1, CPXM2, HSH2D, ZNF296, SEMA4A, SLC44A4, WFDC2, CUBN, KLK3, RADIL, C2orf72, TESMIN, NXNL2, CORO2A, OPRL1, POPDC1, CLDN7, DNALI1, NLGN2, STAC2, C1orf116, SULT1A1, ZNF697, SCARF2, FBXO32, HOMER3, BAMBI, VSTM2L, HPX, TOM1L1, RTP4, CD19, SSC5D, EPCAM, CLDN15, COL1A2, SERTAD4, NEXN, INPP5J, MAD1L1, PIEZO2, OASL, TLX1, BGN, FRS3, SEMA5B, AURKC, TP73, CYP26A1, ZNF853, ITGA2B, GPR153, RNF183, RASSF7, EPN3, CPE, CORO2B, UBD, ASIC3, ZNF33B, HOXB9, RASL10A, MAOA, TGM2, ZNF316, C1orf115, FMO3, PLEKHG6, DCD, SEMA4B, SAA1, KLHL26, CXCL2, CHRNA1, PLEK2, DCPH1, GNA15, SPINT1, ERBB3, TMT1A, RIC3, HGD, KAZALD1, HID1, CDIN1, ODC1, PROCA1, TBC1D9, CLIC6, SERPINF2, YJEFN3, CHI3L2, TMEM45B, GLIPR1, RDH10, IGFBP3, S1PR5, RHPN2, LIPH, KRT81, KHDRBS3, GRHL2, ALB, PITX2, PDLIM5, GALNT6, LAMC2, UPK3A, PLA2G2C, RERGL, DKKL1, RDH13, PKP1, KRT18, LGI2, CES4A, SIGIRR, GABRR1, CYB561D2, C3orf70, TPD52, RBBP8, POLR3G, ADAM28, LCN2, DAPL1, DERL3, NPTXR, FAT2, COXFA4L3, COL6A1, COL17A1, STEAP1B, SLC34A2, SACK1F, PIK3IP1, HAUS7, GARIN5A, SYK, IPO5, ALOX5AP, CASP1, ESM1, XBP1, OPN3, SLAMF7, OLFML2A, LAMC1, TIGD2, CES3, NIPAL3, DOCK5, ATP1B1, PYGO1, RNLS, PTGR2, CGN, ME3, FZD8, NKAIN4, ANKRD22, GJC1, KCNMB1, GPR162, SFXN2, SFN, TMEM92, GSTA1, VIPR2, HDHD3, XPNPEP2, ABCC8, RBFOX2, ILDR1, TRERF1, ECRG4, JAM3, SMIM14, PLEKHA8, LAMB1, BNIPL, SELP, ANKEF1, GNAI1, ZFHX3, GPC4, PRODH, GNA14, KCTD14, OLFM4, LDHD, PLEKHF2, CAVIN4, SHROOM3, SDR42E1, IRAG1, SLC7A8, SPATA13, TMEM125, HAS3, PINLYP, PRSS8, RAB17, EPS8L2, MATCAP1, TOP6BL, CFI, KCNJ11, CNN1, TMPRSS3, SLC12A8, C19orf33, AMIGO2, GRAMD2A, ALCAM, PPP1R1A, PLAT, CD180, VASN, HOXA11, MPZL3, FHDC1, TAC3, KRT15, SLC51B, RHOD, SEMA4D, RPS6KL1, FAM3D, GALNT7, FBXL22, ULBP2, TENT5A, C4A, ATAD3C, DPF1, NBEAL2, PIERCE2, COL13A1, MATN2, TNFSF11, BLNK, COMT, VAX2, COL24A1, HLA-DQB1, OXER1, TNS4, MYO5B, NUMBL, TMEM229B, HOOK1, UBTD2, KCNC3, CDC50B, STAT5A, PCDHB3, TM7SF2, MPP7, DSG2, MICAL1, KLF14, CBX8, PRLR, CX3CL1, TPD52L1, PHGR1, CKMT1A, ITGA2, FTCD, MYO6, TCAP, GPR160, JCHAIN, DMD, TWIST1, NINJ1, DHCR24, ADCY1, TMEM62, BIRC3, P3H1, NAV1, TTC12, ARHGAP31, SYT15, ALDH7A1, CXCL17, UNC5B, ALOX5, SLC44A3, ZNF423, DMPK, RETREG1, MIB2, LAD1, CST6, NECTIN4, PERP, ADD2, RHOH, WNT4, GRIN2A, SEC11C, ABCB6, FAM220A, MDGA1, PCED1B, CX3CR1, PLCL1, CCDC170, TMEM54, SLC13A2, RAB11FIP4, EFHD1, FHL2, HNMT, LLGL2, PEX7, SPINK8, IL33, TNFRSF17, PCSK4, GADD45A, MT1G, LY6H, COL5A1, BMP1, PSCA, AKAP1, FNDC5, C16orf89, GGT6, GBP2, ZBTB42, KRT6B, PPP1R18, C6orf132, OVOL2, NKD1, TYMP, ESRP2, XXYLT1, FOXG1, KCNQ4, TNFSF10, ZNF184, HOXB13, MAP1A, SLC39A6, UBASH3B, MYL9, TMPRSS13, LGALS7B, SPINT2, DOP1B, COLEC12, RGN, CHPT1, CD38, MBLAC2, TMEM220, ZC3H12A, LRP2, CBLN2, VWCE, ARHGEF38, THSD4, CALML3, ANGPTL6, CDH1, SSX3, CRACR2B, CLDN8, C1orf216, RIPK4, CXCL13, ACSM1, P4HA1, RHOBTB2, ZSCAN16, ATP9A, PLXNA3, RAB38, HACD1, TESC, PXDC1, MSX2, CLCA4, RBP5, EPS8L1, MAMSTR, ST8SIA6, SEPTIN9, TNFRSF25, TFCP2L1, LNX1, ACTG2, SIDT1, FYN, ACP3, SKAP1, ELF3, CDS1, TNF, NPIPA1, ARHGAP24, DLX5, CLDN23, FDCSP, TREM2, HEY1, PROM2, LRG1, SYNGAP1, DDR1, SDSL, SERPINH1, GAD1, SIAE, MAP3K5, LRBA, SPOCD1, DPY19L2, STC2, ACADSB, SEMA3C, CXCL1, TNFRSF11A, CEACAM1, MT1A, RPS6KA5, DUSP7, GRAMD1C, CTNND2, MGAT5B, PYCARD, MPP2, ATXN7L2, KRT14, PRRG4, EFNB1, PRPH, DSC2, NETO1, STAC, CDC25B, SOX9, BACH2, ID4, HOXA10, KCTD15, TFF1, HLA-DMA, HOXB8, AP1M2, HECW2, C5AR2, SH3RF2, LMTK1, HLA-DRB1, LRFN5, FOLR1, PTCH2, C20orf204, DYSF, IRX5, SMAD3, NEBL, MAL2, PLD4, RGL3, GRHL1, PLIN5, MUC1, CD82, C19orf73, AOAH, GDF11, MDFI, AHRR, KRT7, CAPN8, BICDL2, GPD1L, ENPP5, GABRD, CD164L2, SLC29A4, PNMT, TRIM14, SLC27A5, KRT23, RAC2, NFKBIZ, PHKA1, ABCA3, PXDN, BEGAIN, RAB11FIP1, GSTO2, DEFB1, FAM3B, CITED2, SCIMP, PTPRN2, ATP1A1, SAA2, CRB3, MB, BARX2, BAIAP2L1, FHIT, KIF26A, PJA1, CLU, CREG1, FANCE, MS4A1, EZR, BSPRY, DACT1, TENT5B, ENPP4, CXADR, PCDH7, SMTN, PDK3, AZGP1, PGAP4, COXFA4L2, LAMB3, ARHGAP40, PHLPP1, SCUBE3, NOSTRIN, SQOR, RSPH1, AHDC1, C9orf152, TLR5, ZBTB7B, ENPP3, RASSF6, CISH, EVA1C, SWSAP1, MGST1, PKP3, SCNN1G, STARD10, BATF, INSYN1, APOL1, ENOX1, GJC3, KRT17, FUT2, PTPRS, LYPD3, CAB39L, NMNAT3, AQP3, RIMS4, TMEM100, SYNPO2, GOLGA7B, CRACR2A, ZNF552, ATP2C2, VIPR1, CCDC69, PLEKHG2, RRBP1, EPPK1, SLC11A2, FMO2, PIP, SPDEF, PADI2, TTC36, RET, DAAM2, DLG4, ICA1L, CREB3L4, ABCA7, STAP2, SPATA24, COL12A1, RNF43, FBXO24, TMPRSS2, SMPDL3A, RFLNB, LRRC61, CAPG, MFGE8, LMX1B, P2RY6, CD79B, PRRG2, MYCN, GATA3, MGP, NIPAL2, CELSR2, C3, RBKS, FAM241B, SYNGR2, SORT1, PPM1J, SLC49A3, PLEKHS1, PLLP, DHCR7, PNPO, DGAT2, ANO1, SLC6A16, PTK6, ITGB4, CCDC9B, GPR173, GRIN2D, CARM1, SCG5, ST14, ETV6, KCNJ5, CDC42BPG, HMGCS2, MFSD6, MEOX2, CDH24, RUBCNL, PIF1, NID2, BEND5, TTC9, CBX2, OXTR, DLX3, FBXO2, NAAA, GALNT3, ZNF33A, UNC93B1, NOTCH1, FUT6, ST6GALNAC2, MAPT, SGCD, CCN6, CYP24A1, BEX2, ELMO3, OPTN, DBN1, ERP27, CFB, TF, ASB9, ALOX15B, FLT3, CEACAM6, REEP5, COBL, EGF, ADAMTS4, TAF4B, GRPR, OCLN, TBC1D2, COL11A2, IRF6, PARD6A, PLEKHG4, C4B, SHC1, PRSS22, HDAC7, VWA2, GGT1, KCNK6, CHDH, CLMN, BBOX1, NCAM1, STEAP4, ADRA1D, SCARA5, TENT5C, CPNE7, ERAP1, PSD4, RINL, ZNF503, SNORC, SMIM22, DENND2D, WNT5A, KRT80, TMEM86A, UCP2, ITGA8, ATP6V0A4, SHMT1, KCNG1, RHOV, GNG8, PLPP6, CLDN4, PTN, CHADL, LRP4, GRIP1, ERMP1, MAML1, CYB561, TMEM139, NCCRP1, MX1, ARHGEF35, TMEM71, PLA2G2A, SEPTIN6, MRAP2, CITED4, ZNF165, BHMT2, PTPN22, COL5A3, CHMP4C, RASAL1, DACT3, SH3GLB2, PLB1, GRAMD2B, ST6GAL1, PRAC2, KDF1, AARD, ARHGAP10, PMEL, MYBPC1, PRSS35, EMILIN1, NEURL2, MUCL1, CD22, MELTF, IGSF6, MAP3K1, B3GALT5, PLEKHH1, RASL12, KLK6, PDZD4, ZNF354C, ESRP1, FSCN1, SLC28A3, KLHDC7B, ATP13A4, PPP1R13L, NCEH1, LTF, ELAPOR1, SOX11, STYK1, SAMD14, TC2N, TMEM38A, CES1, CELSR1, CCL21, GJB5, ALDOC, QTMAN, TDRKH, SLC16A4, SEPTIN5, KRT5, EVPL, PLPPR4, CYB5A, SLC16A5, ATP13A5, POU2AF3, LRRC26, RBBP8NL, KIF7, DDO, THEM6, KRTCAP3, CMTM8, NCALD, EPHB6, NUPR2, DAG1, SHC4, LOXL1, PGBD5, DENND1C, TTC39A, RHBDL1, SMKR1, NXPH4, CIITA, HS3ST4, SYNM, HTATIP2, MTSS2, CFC1, SOX10, GPR143, TREX2, AMY2B, CSRP1, SGK1, ACP5, FRZB, SLC6A14, PIK3C2G, PLCG1, ACTL10, MRNIP, PEX11G, STEAP3, PKDCC, SLPI, SERPINB1, PROM1, ROBO1, TMEM164, FCHO1, SLFN13, HMGA1, ISG20, SERPINI1, NIBAN1, SST, MAPK7, TNRC18, SORL1, VCX, F2RL1, AK5, CEP15, DRAM1, SLC26A3, DUSP4, DEGS2, TSPAN1, ADAM33, TLR3, SYTL3, EPB41L4B, ROPN1, DAPP1, SLC35A3, DCDC2, VTCN1, SH3BGRL3, KIF12, PDLIM3, SLC52A3, GJB1, NAALADL2, SYT6, SH3RF3, ADH1C, AGR3, ANKRD30A, RORC, EBF1, STOX1, GRB7, SERPINA5, MST1R, S1PR2, NKX2-2, NEURL3, PDE9A, CYP26B1, SIPA1L2, HOXB7, ITM2C, TCN1, SNX22, MEX3B, HEPACAM2, KRT19, PLOD3, MAP1B, POU2AF1, AGR2, KCNK5, DMKN, FA2H, SGK3, VWA5A, PI16, TTYH3, ELF5, CIC, DIO2, PGCKA1, NHERF1, APOBR, RAP2B, TSTD1, SUSD3, CCL28, BHLHA15, NPM2, DTNB, ASGR1, VAV3, CYP1B1, MYEOV, AIF1L, KCNJ12, KCNIP3, CSPG4, LSR, GFOD1, FAM110B, CSTA, TCAF2, NEDD4L, TMEM158, CA8, TTC22, PALD1, ZNF750, NTRK2, SLC6A8, GCNT2, NTN4, LY75, SERPINA3, CCZ1B, TNNI2, SACK1E, LCN12, RNF144B, PDZK1IP1, SRRM3, IGF2BP1, FOXA1, NHSL3, SMO, TJP3, FMNL3, ALDH1A1, CENPO, PLAAT3, TOB1, ARHGEF16, RARRES1, FLNB, FABP4, PLEKHA7, ACSL5, HLA-DRB5, GSTM5, PTPN6, CIMAP1B, COL6A2, FOXF2, TMEM132E, ITGA3, TIFA, GABRP, ROPN1B, ARHGAP23, MPZL2, CBLC, TNFRSF10A, FLNC, TM4SF1, IRX3, IGFALS, PRR15L, EBI3, NFATC4, KLK2, APLN, NCMAP, TP63, PLAAT1, LGR6, MYB, CCDC125, HOXB6, PMS2, THRSP, TMEM184A, SERPINB5, SDS, METRNL, C3orf80, ADGRG1, NAV2, CMKLR1, RTL5, CYP4F22, PATJ, KIF13B, KLHDC9, DDAH1, DTNA, TRIM29, PLEKHB1, KLK10, DCLK2, BEX5, KLHL13, RCAN1
